Paper: PMC12486758
Source: Rummagene, which extracts columns of genes from supplementary tables. Genes are given as human symbols even where the study used another organism, and not in the table's order.

Column: 12931_2025_3338_MOESM1_ESM.xlsx-Supplementary_Table_1-SB_target_gene
Genes (34): APBB1 CYC1 EGLN1 EZR FNTA GABBR1 GABBR2 GABRA1 GABRA2 GABRA3 GABRB2 GABRG2 GABRR1 GALT GAN HDAC3 HMGB3 LDHA LIG3 OLA1 OXSR1 PDLIM1 PEBP1 PPARG PTGS1 SF3A3 SLC22A6 SLC6A1 SLC6A11 SLC6A13 SOX5 SYNGAP1 VWF ZBTB43

Column: 12931_2025_3338_MOESM2_ESM.xlsx-Supplementary_Table_2-gene
Genes (50): ACKR1 ACTA2 ACTB ACVRL1 AKT1 ANXA5 APBB1IP CAV1 CCN2 CD40 CFH COL6A1 CSF2 CSK DCN EMCN EPAS1 F2R F5 FBLN5 FGF13 FGF3 FN1 GAPDH HIF1A HMOX1 HSPG2 IL10 IL1B IL6 ITGA2 ITGA7 ITGB1 ITGB2 KIT MAP2K2 MMP1 MMP9 MYH11 NOTCH4 PEBP1 PF4 PLVAP PPARG PRF1 SDC1 SPP1 TLR2 TNNT2 YWHAB
